Source: Rummagene, which extracts columns of genes from supplementary tables. Genes are given as human symbols even where the study used another organism, and not in the table's order.

Genes (6): CST3, CST1, CST2, CST4, MYOZ3, CLSTN2
Column: polymers-13-01406.nxml--Samples
Caption: **Table 3**  Characteristics of the core/shell latexCS1CS2CS3CS4CST1CST2CST3CST4

Paper: PMC8123638
